Paper: PMC11199512
Gene lists read by software from the paper's tables and supplementary files (Rummagene). Names were converted to human gene symbols, whatever the organism studied; row order is not kept.

Column: 41598_2024_Article_65317.nxml-Table_3-Chromosome
Genes (14): TLR4, WFDC1, ERAP2, SMAD3, STAT4, CDH13, COL4A1, COL4A2, NOD2, LDB2, HLA-DQA1, PTPN22, DLG5, HLA-DRA
